Source: Rummagene, which extracts columns of genes from supplementary tables. Genes are given as human symbols even where the study used another organism, and not in the table's order.

Genes (13): B3GAT1, CD14, CD19, CD27, CD38, CD4, CD8A, ENTPD1, ICOS, IL7R, KLRB1, NCAM1, PTPRC
Column: fimmu-15-1346178.nxml-Table_1-Unnamed_0

Paper: PMC11045949
